Gene lists read by software from the paper's tables and supplementary files (Rummagene). Names were converted to human gene symbols, whatever the organism studied; row order is not kept.

Genes (11): ASB7, GTF2H2C, KCNS2, PEX2, PEX3, PHRF1, RNF215, RNF25, UBE4B, ZBTB10, ZBTB17
Column: jcb_202407198_tables1.docx-0-Gene_Name

Genes (564): ABTB1, ABTB2, ABTB3, AMFR, ANAPC11, ANKFY1, ANKIB1, AREL1, ARIH1, ARIH2, ARK2C, ARMC5, ASB10, ASB11, ASB13, ASB14, ASB15, ASB16, ASB18, ASB2, ASB3, ASB4, ASB5, ASB6, ASB7, ASB8, ASB9, ATRX, BACH1, BACH2, BARD1, BCL6, BCL6B, BFAR, BIRC3, BIRC7, BMI1, BRAP, BRCA1, BTBD1, BTBD10, BTBD17, BTBD2, BTBD3, BTBD6, BTBD7, BTBD8, BTBD9, BTRC, CBL, CBLB, CBLC, CBLL1, CBLL2, CCIN, CCNB1IP1, CCNF, CHFR, CISH, CNOT4, COP1, CPSF1, CUL9, DCST1, DDB1, DPF1, DTX1, DTX2, DTX3, DTX3L, DTX4, DZIP3, ECT2L, ELOA, ENC1, FBH1, FBXL12, FBXL13, FBXL14, FBXL15, FBXL16, FBXL18, FBXL2, FBXL20, FBXL4, FBXL5, FBXL6, FBXL7, FBXL8, FBXO10, FBXO11, FBXO15, FBXO16, FBXO17, FBXO2, FBXO21, FBXO22, FBXO24, FBXO25, FBXO27, FBXO28, FBXO3, FBXO30, FBXO31, FBXO32, FBXO33, FBXO34, FBXO36, FBXO38, FBXO4, FBXO40, FBXO41, FBXO42, FBXO44, FBXO46, FBXO5, FBXO6, FBXO7, FBXO8, FBXO9, FBXW11, FBXW2, FBXW4, FBXW5, FBXW7, FBXW8, G2E3, GAN, GMCL1, GTF2H2C, GZF1, HACE1, HECTD1, HECTD2, HECTD3, HECW1, HERC1, HERC2, HERC3, HERC4, HERC5, HERC6, HIC1, HIC2, HLTF, HUWE1, IBTK, IRF2BPL, ITCH, IVNS1ABP, KBTBD11, KBTBD12, KBTBD2, KBTBD3, KBTBD4, KBTBD6, KBTBD7, KBTBD8, KCNA1, KCNA10, KCNA2, KCNA3, KCNA4, KCNA5, KCNA6, KCNA7, KCNB1, KCNB2, KCNC1, KCNC2, KCNC3, KCNC4, KCND1, KCND2, KCND3, KCNG1, KCNG3, KCNRG, KCNS1, KCNS2, KCNS3, KCNV1, KCTD1, KCTD10, KCTD12, KCTD13, KCTD14, KCTD15, KCTD16, KCTD17, KCTD2, KCTD20, KCTD21, KCTD3, KCTD4, KCTD5, KCTD6, KCTD7, KCTD8, KCTD9, KDM2A, KDM2B, KEAP1, KLHL10, KLHL11, KLHL12, KLHL13, KLHL14, KLHL15, KLHL17, KLHL18, KLHL20, KLHL21, KLHL22, KLHL23, KLHL24, KLHL25, KLHL26, KLHL27, KLHL28, KLHL3, KLHL30, KLHL31, KLHL32, KLHL34, KLHL36, KLHL38, KLHL4, KLHL40, KLHL41, KLHL42, KLHL5, KLHL6, KLHL7, KLHL9, LGALS3BP, LNX1, LNX2, LONRF1, LONRF2, LONRF3, LRSAM1, LTN1, LZTR1, MARCHF2, MARCHF3, MARCHF4, MARCHF9, MDM2, MDM4, MEX3A, MEX3B, MEX3C, MEX3D, MGRN1, MIB1, MIB2, MID1, MID2, MKRN1, MKRN2, MKRN3, MNAT1, MSL2, MUL1, MYCBP2, MYLIP, MYNN, NACC1, NACC2, NEDD4, NEDD4L, NEURL1, NEURL2, NFX1, NFXL1, NHLRC1, NOSIP, NSD2, NSMCE1, OBI1, OSTM1, OTUD7A, OTUD7B, PATZ1, PCGF1, PCGF2, PCGF3, PCGF5, PCGF6, PDZRN3, PDZRN4, PEX10, PEX12, PEX2, PHF7, PHRF1, PJA1, PJA2, PML, PPIL2, PRKN, PRPF19, RAB40A, RAB40AL, RAB40B, RAB40C, RABGEF1, RAD18, RAG1, RAPSN, RBBP6, RBCK1, RBX1, RC3H1, RC3H2, RCBTB1, RCBTB2, RCHY1, RFFL, RFPL1, RFPL2, RFPL3, RFPL4B, RFWD3, RHOBTB1, RHOBTB2, RHOBTB3, RING1, RLIM, RNF10, RNF103, RNF11, RNF111, RNF112, RNF113A, RNF113B, RNF114, RNF115, RNF121, RNF122, RNF123, RNF125, RNF126, RNF128, RNF13, RNF130, RNF133, RNF135, RNF138, RNF139, RNF14, RNF141, RNF144A, RNF144B, RNF145, RNF146, RNF149, RNF150, RNF151, RNF152, RNF157, RNF167, RNF168, RNF169, RNF17, RNF175, RNF180, RNF181, RNF182, RNF183, RNF185, RNF186, RNF19A, RNF19B, RNF2, RNF20, RNF207, RNF208, RNF212, RNF214, RNF215, RNF216, RNF217, RNF220, RNF24, RNF25, RNF26, RNF31, RNF32, RNF34, RNF38, RNF4, RNF40, RNF41, RNF43, RNF44, RNF6, RNF8, RNFT1, RSPRY1, SF3B3, SH3RF1, SH3RF2, SHKBP1, SHPRH, SIAH1, SIAH2, SLX4, SMURF1, SMURF2, SOCS1, SOCS2, SOCS3, SOCS4, SOCS5, SOCS6, SOCS7, SPOP, SPOPL, SPSB1, SPSB2, SPSB3, SPSB4, STUB1, SYVN1, TNFAIP1, TNFAIP3, TOPORS, TRAF2, TRAF3, TRAF4, TRAF5, TRAF6, TRAF7, TRAIP, TRIM10, TRIM11, TRIM13, TRIM15, TRIM17, TRIM2, TRIM21, TRIM22, TRIM23, TRIM24, TRIM25, TRIM26, TRIM27, TRIM28, TRIM3, TRIM32, TRIM33, TRIM34, TRIM35, TRIM36, TRIM37, TRIM38, TRIM39, TRIM4, TRIM41, TRIM42, TRIM43, TRIM45, TRIM46, TRIM47, TRIM48, TRIM49, TRIM5, TRIM50, TRIM52, TRIM54, TRIM55, TRIM56, TRIM58, TRIM59, TRIM6, TRIM6-TRIM34, TRIM62, TRIM63, TRIM65, TRIM67, TRIM68, TRIM69, TRIM7, TRIM72, TRIM73, TRIM74, TRIM8, TRIM9, TRIML1, TRIP12, TTC3, TULP4, UBE3A, UBE3B, UBE3C, UBE4B, UBOX5, UBR1, UBR2, UBR3, UBR4, UBR5, UHRF1, UHRF2, UNK, VHL, VPS11, VPS18, VPS41, VPS8, WDSUB1, WSB1, WSB2, WWP1, WWP2, XIAP, ZBTB1, ZBTB10, ZBTB11, ZBTB14, ZBTB16, ZBTB17, ZBTB18, ZBTB2, ZBTB20, ZBTB21, ZBTB22, ZBTB24, ZBTB25, ZBTB26, ZBTB3, ZBTB32, ZBTB33, ZBTB35, ZBTB37, ZBTB38, ZBTB39, ZBTB4, ZBTB40, ZBTB41, ZBTB43, ZBTB44, ZBTB45, ZBTB46, ZBTB48, ZBTB49, ZBTB5, ZBTB6, ZBTB7A, ZBTB7B, ZBTB7C, ZBTB8A, ZFAND3, ZFAND4, ZFAND5, ZFPL1, ZNF598, ZNRF1, ZNRF2, ZNRF3, ZNRF4, ZSWIM2
Column: jcb_202407198_tables2.xlsx-工作表1-Unnamed_2

Genes (560): ABTB1, ABTB2, ABTB3, AMFR, ANAPC11, ANKFY1, ANKIB1, AREL1, ARIH1, ARIH2, ARK2C, ARMC5, ASB10, ASB11, ASB13, ASB14, ASB15, ASB16, ASB18, ASB2, ASB3, ASB4, ASB5, ASB6, ASB7, ASB8, ASB9, ATRX, BACH1, BACH2, BARD1, BCL6, BCL6B, BFAR, BIRC3, BIRC7, BMI1, BRAP, BRCA1, BTBD1, BTBD10, BTBD17, BTBD2, BTBD3, BTBD6, BTBD7, BTBD8, BTBD9, BTRC, CBL, CBLB, CBLC, CBLL1, CBLL2, CCIN, CCNB1IP1, CCNF, CHFR, CISH, CNOT4, COP1, CPSF1, CUL9, DCST1, DDB1, DPF1, DTX1, DTX2, DTX3, DTX3L, DTX4, DZIP3, ECT2L, ELOA, ENC1, FBH1, FBXL12, FBXL13, FBXL14, FBXL15, FBXL16, FBXL18, FBXL2, FBXL20, FBXL4, FBXL5, FBXL6, FBXL7, FBXL8, FBXO10, FBXO11, FBXO15, FBXO16, FBXO17, FBXO2, FBXO21, FBXO22, FBXO24, FBXO25, FBXO27, FBXO28, FBXO3, FBXO30, FBXO31, FBXO32, FBXO33, FBXO34, FBXO36, FBXO38, FBXO4, FBXO40, FBXO41, FBXO42, FBXO44, FBXO46, FBXO5, FBXO6, FBXO7, FBXO8, FBXO9, FBXW11, FBXW2, FBXW4, FBXW5, FBXW7, FBXW8, G2E3, GAN, GMCL1, GTF2H2C, GZF1, HACE1, HECTD1, HECTD2, HECTD3, HECW1, HERC1, HERC2, HERC3, HERC4, HERC5, HERC6, HIC1, HIC2, HLTF, HUWE1, IBTK, IRF2BPL, ITCH, IVNS1ABP, KBTBD11, KBTBD12, KBTBD2, KBTBD3, KBTBD4, KBTBD6, KBTBD7, KBTBD8, KCNA1, KCNA10, KCNA2, KCNA3, KCNA4, KCNA5, KCNA6, KCNA7, KCNB1, KCNB2, KCNC1, KCNC2, KCNC3, KCNC4, KCND1, KCND2, KCND3, KCNG1, KCNG3, KCNRG, KCNS1, KCNS2, KCNS3, KCNV1, KCTD1, KCTD10, KCTD12, KCTD13, KCTD14, KCTD15, KCTD16, KCTD17, KCTD2, KCTD20, KCTD21, KCTD3, KCTD4, KCTD5, KCTD6, KCTD7, KCTD8, KCTD9, KDM2A, KDM2B, KEAP1, KLHL10, KLHL11, KLHL12, KLHL13, KLHL14, KLHL15, KLHL17, KLHL18, KLHL20, KLHL21, KLHL22, KLHL23, KLHL24, KLHL25, KLHL26, KLHL27, KLHL28, KLHL3, KLHL30, KLHL31, KLHL32, KLHL34, KLHL36, KLHL38, KLHL4, KLHL40, KLHL41, KLHL42, KLHL5, KLHL6, KLHL7, KLHL9, LGALS3BP, LNX1, LNX2, LONRF1, LONRF2, LONRF3, LRSAM1, LTN1, LZTR1, MDM2, MDM4, MEX3A, MEX3B, MEX3C, MEX3D, MGRN1, MIB1, MIB2, MID1, MID2, MKRN1, MKRN2, MKRN3, MNAT1, MSL2, MUL1, MYCBP2, MYLIP, MYNN, NACC1, NACC2, NEDD4, NEDD4L, NEURL1, NEURL2, NFX1, NFXL1, NHLRC1, NOSIP, NSD2, NSMCE1, OBI1, OSTM1, OTUD7A, OTUD7B, PATZ1, PCGF1, PCGF2, PCGF3, PCGF5, PCGF6, PDZRN3, PDZRN4, PEX10, PEX12, PEX2, PHF7, PHRF1, PJA1, PJA2, PML, PPIL2, PRKN, PRPF19, RAB40A, RAB40AL, RAB40B, RAB40C, RABGEF1, RAD18, RAG1, RAPSN, RBBP6, RBCK1, RBX1, RC3H1, RC3H2, RCBTB1, RCBTB2, RCHY1, RFFL, RFPL1, RFPL2, RFPL3, RFPL4B, RFWD3, RHOBTB1, RHOBTB2, RHOBTB3, RING1, RLIM, RNF10, RNF103, RNF11, RNF111, RNF112, RNF113A, RNF113B, RNF114, RNF115, RNF121, RNF122, RNF123, RNF125, RNF126, RNF128, RNF13, RNF130, RNF133, RNF135, RNF138, RNF139, RNF14, RNF141, RNF144A, RNF144B, RNF145, RNF146, RNF149, RNF150, RNF151, RNF152, RNF157, RNF167, RNF168, RNF169, RNF17, RNF175, RNF180, RNF181, RNF182, RNF183, RNF185, RNF186, RNF19A, RNF19B, RNF2, RNF20, RNF207, RNF208, RNF212, RNF214, RNF215, RNF216, RNF217, RNF220, RNF24, RNF25, RNF26, RNF31, RNF32, RNF34, RNF38, RNF4, RNF40, RNF41, RNF43, RNF44, RNF6, RNF8, RNFT1, RSPRY1, SF3B3, SH3RF1, SH3RF2, SHKBP1, SHPRH, SIAH1, SIAH2, SLX4, SMURF1, SMURF2, SOCS1, SOCS2, SOCS3, SOCS4, SOCS5, SOCS6, SOCS7, SPOP, SPOPL, SPSB1, SPSB2, SPSB3, SPSB4, STUB1, SYVN1, TNFAIP1, TNFAIP3, TOPORS, TRAF2, TRAF3, TRAF4, TRAF5, TRAF6, TRAF7, TRAIP, TRIM10, TRIM11, TRIM13, TRIM15, TRIM17, TRIM2, TRIM21, TRIM22, TRIM23, TRIM24, TRIM25, TRIM26, TRIM27, TRIM28, TRIM3, TRIM32, TRIM33, TRIM34, TRIM35, TRIM36, TRIM37, TRIM38, TRIM39, TRIM4, TRIM41, TRIM42, TRIM43, TRIM45, TRIM46, TRIM47, TRIM48, TRIM49, TRIM5, TRIM50, TRIM52, TRIM54, TRIM55, TRIM56, TRIM58, TRIM59, TRIM6, TRIM6-TRIM34, TRIM62, TRIM63, TRIM65, TRIM67, TRIM68, TRIM69, TRIM7, TRIM72, TRIM73, TRIM74, TRIM8, TRIM9, TRIML1, TRIP12, TTC3, TULP4, UBE3A, UBE3B, UBE3C, UBE4B, UBOX5, UBR1, UBR2, UBR3, UBR4, UBR5, UHRF1, UHRF2, UNK, VHL, VPS11, VPS18, VPS41, VPS8, WDSUB1, WSB1, WSB2, WWP1, WWP2, XIAP, ZBTB1, ZBTB10, ZBTB11, ZBTB14, ZBTB16, ZBTB17, ZBTB18, ZBTB2, ZBTB20, ZBTB21, ZBTB22, ZBTB24, ZBTB25, ZBTB26, ZBTB3, ZBTB32, ZBTB33, ZBTB35, ZBTB37, ZBTB38, ZBTB39, ZBTB4, ZBTB40, ZBTB41, ZBTB43, ZBTB44, ZBTB45, ZBTB46, ZBTB48, ZBTB49, ZBTB5, ZBTB6, ZBTB7A, ZBTB7B, ZBTB7C, ZBTB8A, ZFAND3, ZFAND4, ZFAND5, ZFPL1, ZNF598, ZNRF1, ZNRF2, ZNRF3, ZNRF4, ZSWIM2
Column: jcb_202407198_tables3.xlsx-Sheet2-Unnamed_1; jcb_202407198_tables3.xlsx-Sheet3-Unnamed_1; jcb_202407198_tables3.xlsx-Sheet4-The_complete_list_of_genes_ranking_from_the_one-round_CRISPR_screen; jcb_202407198_tables3.xlsx-Sheet5-The_complete_list_of_genes_ranking_from_the_two-round_CRISPR_screen; jcb_202407198_tables4.xlsx-Sheet1-The_differential_expression_of_genes_ranking_with_one-round_CRISPR_screen; and 1 more

Genes (10): PEX12, PEX13, PEX14, PEX19, PEX2, PEX26, PEX3, PEX5, PEX7, ZBTB17
Column: jcb_202407198_tables8.docx-0-Gene_Name

Paper: PMC12005116
